Paper: PMC4335066
Source: Rummagene, which extracts columns of genes from supplementary tables. Genes are given as human symbols even where the study used another organism, and not in the table's order.

Column: pone.0117607.s004.xlsx-sheet1-Unnamed_4
Caption: Pathway analysis results from DAVID and Pathway Studio 9 are listed in S2 and **S3**  Results of pathway analysis from DE genes at 13.5 d.p.c. and d35.(XLSX)  Click here for additional data file
Genes (84): ADIPOQ APOA4 C3 CD28 CD36 CDK2 CEBPA CEBPB CPT1A CXCL10 DUSP1 EDNRA EGF ESRRA F10 FABP4 FASN FGF21 FOXA2 GAL GATA4 GATA5 GH1 GHRH GHRL GPER1 HIF1A HMGA2 HSD11B1 IL6ST LDLR LEP LEPR LIPE LIPG LPA LPIN1 LPL LRRK2 MAPK3 MAX MED1 MEF2A MEF2C MLXIPL MYB MYH1 NFATC2 NFATC4 NOTCH1 NR1H2 NR1H3 NR1H4 NR2C2 NR3C1 PGR PLIN1 PLIN2 POMC PPARA PPARG PPARGC1A PRDM16 PRKAA2 RAF1 RETN RORA RXRA RYR1 SCD SELL SLC2A4 SPI1 SREBF1 SST STAT5B THRA TNNT2 TXNIP UCP2 VDR WAS WNT4 ZFPM2
